Paper: PMC8104964
Source: Rummagene, which extracts columns of genes from supplementary tables. Genes are given as human symbols even where the study used another organism, and not in the table's order.

Column: elife-65856-supp4.xlsx-screen_all_editing_results_for-Unnamed_1
Caption: response to 100 ng/mL B. theta WT LPS (Materials and methods, Supplementary files 3, **4**)  Counts corresponding to different outcomes, corrected for amplicon size, after amplicon sequencing for donors h and i
Genes (290): TNFAIP3, JUN, CLEC3B, CASP2, LBP, LGALS9B, CD48, CD300LF, CDC42, MRC2, MAVS, BCAN, LGALS13, TLR4, LAYN, LGALS16, BCL3, NLRX1, CD69, FCGR1A, LGALS4, ATRNL1, PRG2, STING1, NOD1, FCN2, COLEC11, VAV1, CD300A, ASGR1, CALCOCO2, RAC1, NLRP13, CLEC18A, SIGLEC8, SDC2, CD33, CBLB, SIGLECL1, FCER1A, PKD1, KLRC1, UBE2N, DGCR2, CD72, CD22, SIGLEC6, NOD2, IL1B, KLRC3, NLRP2B, PRKCD, MRC1, KSR1, IRAK1, CLEC4C, RIGI, LGALS14, VSIR, NLRP9, LMAN1, REG1B, BTK, PLA2R1, NLRP12, NLRP10, CLEC11A, MALT1, NLRP2, CLC, PTPN6, PAK1, ARHGEF2, RNF216, SFTPD, CD1D, CD276, CLEC6A, PTPN11, SELE, CLEC18B, PKD1L3, ALCAM, RHOA, CD248, KLRC4, TIFA, CLEC19A, MAP3K1, PVR, FADD, CLEC2D, NLRP3, NLRP1, SFTPA1, TREM1, KLRK1, MAP3K14, CLEC4G, ECSIT, CLEC4F, RELB, CHODL, CARD9, IKBKG, ZFP36, SELP, IRF1, CD300E, BLNK, PILRA, CLEC7A, CLEC1B, LCP2, NLRP7, CD302, SDC3, CD14, UNC93B1, MAP3K7, TLR10, ASGR2, SIGLEC12, CD300LB, DHX58, KLRF2, BIRC2, LGALS2, NFKB1, KLRB1, TLR9, DDX3X, CLEC4A, SIGLEC14, PLCG1, TRIM47, SIGLEC9, LY86, TAB1, CLEC9A, TBK1, NLRP11, SSC5D, REG3G, CHUK, NCAN, PPP3R1, KLRC2, SIGLEC15, CD274, AKT1, NFKB2, TLR6, LGALS7B, CEBPB, LMAN2, LGALS8, CASP8, TLR3, CLEC3A, ACAN, CD83, NLRC5, CLEC12B, NLRP8, NLRC3, TRAF3, RAF1, SYK, MAP3K8, CLEC2A, TICAM2, CD1C, LMAN1L, IL33R, TLR1, RIPK2, TRAF6, CLEC10A, NLRP5, IRF3, MARCO, COLEC10, SIGLEC11, AIM2, NFKBIA, CLEC2L, NLRP6, CD180, CLEC20A, CLEC2B, SDC4, CALM1, SFTPA2, SRC, LY75, REG1A, SOCS3, SELL, TAB3, SIGLEC5, SIRPA, CLEC5A, NLRP14, MPZL1, PLCG2, LGALS7, LMAN2L, CD209, FCN1, CD207, PIK3CG, LGALS9C, CLEC4E, TLR7, TLR2, KLRG1, OLR1, STAT1, NLRC4, LSP1, IRAK3, IL10, LGALS1, CLEC4D, RIPK1, IFIH1, MYD88, CLEC4M, STAT2, KLRF1, PYCARD, TREM2, CLEC17A, KLRD1, REL, IGSF6, SIGLEC1, BIRC3, COLEC12, RELA, TLR5, REG4, CLEC1A, FCER2, CLEC12A, NLRP4, TAB2, CD300C, CLEC18C, HMGB1, LGALS12, FCER1G, CLEC14A, TICAM1, IRF7, TLR8, BCL10, MAG, LGALS9, SDC1, HAVCR2, CHID1, SIGLEC7, CASP1, SIGLEC10, IRAK4, CLEC16A, TYROBP, FREM1, FCN3, MBL2, SIRPB1, CGAS, MAPK14, CD93, LY9, TIRAP, THBD, REG3A, VCAN, PRG3, LGALS3, ATRN, KLRG2, LY96, PIK3CD, ALPK1, SOCS1, CREB1

Column: elife-65856-supp2.xlsx-editing_results_non-screen_for-Unnamed_1
Caption: limited toxicity, but editing of TLR4 was inefficient (Figure 1b,c, Figure 1—figure supplement 1a,b, **Supplementary file 2**)  Counts corresponding to different outcomes, corrected for amplicon size, after amplicon sequencing for all donors except donors h and i
Genes (44): ALCAM, ADGRB1, LY75, CLEC1A, LAYN, CLEC4A, TNF, CLEC16A, CLEC3B, TIRAP, RPE65, CD14, CLEC20A, RAF1, JUN, IRF3, LGALS9B, RELA, TLR2, CLEC4E, ITLN2, OR2D2, ITLN1, CLEC2D, TICAM1, MYD88, CD69, CLEC4C, SIGLEC8, LGALS8, IFNB1, CLEC7A, CARD9, CRX, FCER2, FCER1G, SYK, PPP1R12C, IL10, B2M, PTPN6, LY96, ALPK1, TLR4

Column: elife-65856-supp2.xlsx-editing_results_non-screen_for-Unnamed_2
Genes (45): CD69, SIGLEC8, ALPK1, ALCAM, FCER1G, MYD88, FCER2, B2M, TICAM1, CLEC20A, IL10, OR2D2, CARD9, PPP1R12C, IFNB1, ADGRB1, CD14, CRX, LAYN, TLR4, LGALS8, LGALS9B, RELA, TIRAP, CLEC4E, CLEC2D, CLEC3B, CLEC16A, ITLN1, CXCR4, RAF1, TNF, LY96, CLEC7A, ITLN2, LY75, TLR2, CLEC1A, CLEC4A, PTPN6, IRF3, CLEC4C, SYK, RPE65, JUN

Column: elife-65856-supp3.xlsx-screen_data_combined_for_manusc-Unnamed_2
Caption: TNF-α secretion in response to 100 ng/mL B. theta WT LPS (Materials and methods, **Supplementary files 3**)  Raw and processed TNF-α and IL-10 ELISA and cell count data for the genetic screens
Genes (302): LMAN1L, CD248, OR2D2, NLRP5, CD276, LALBA, UNC93B1, PKD1, FCER1G, CARD9, MAG, CDC42, CLEC2A, BCL10, TIFA, STING1, LGALS12, CLEC18C, CALM1, NLRP13, COLEC12, TRAF3, CLEC3B, CLEC3A, CD1C, CLEC12B, ECSIT, LGALS4, KLRK1, KLRF1, LGALS7, LY9, CLEC18B, IGSF6, VAV1, TICAM2, TLR9, IRF3, TLR6, TLR5, SDC2, KSR1, TLR1, IL10, BCL3, PYCARD, BIRC3, MAP3K1, DGCR2, SRC, LGALS16, CD300LF, NLRP7, DDX3X, CD48, BIRC2, KLRF2, RIGI, IL1B, ALCAM, KLRC4, CLEC4G, ARHGEF2, SIRPB1, CASP1, CHID1, IL33R, NLRP1, TAB3, U2AF2, PPP3R1, NLRP8, REG4, IRAK3, LGALS8, MAPK14, SIGLEC14, CLEC4D, MAVS, NLRP2B, SFTPD, ATRNL1, SIGLEC6, PVR, ATRN, PTPN6, TLR3, TLR10, LBP, CD1D, HMGB1, IRF1, VCAN, CLEC2D, OLR1, SOCS3, PILRA, TIRAP, F13B, NLRP10, VSIR, LAYN, SSC5D, MAP3K8, RAC1, NOD1, RPE65, LGALS9B, NFKB2, MRC1, CASP8, MRC2, STAT2, IRAK1, CD69, CLEC1B, CD93, RELA, SELL, NLRP11, MPZL1, CD180, CLEC1A, CLEC14A, NOD2, CLEC4F, LY86, KLRC2, BTK, LGALS3, SIGLEC9, REL, CLEC4M, TBK1, CD207, IRAK4, TLR8, TYROBP, FCN2, LY75, MARCO, KLRB1, PLA2R1, REG3A, TAB1, NLRP2, LGALS9, TRAF6, PRKCD, REG3G, CGAS, IKBKG, PAK1, CLEC4E, KLRC1, FCER1A, NLRP14, CD300C, SIGLEC8, FADD, KLRD1, SFTPA1, LMAN1, CLEC2B, AKT1, CD33, FCN1, CEBPB, CLEC11A, CD83, TLR2, CLEC5A, MAP3K14, TAS2R9, CD300LB, CLEC17A, CLEC16A, TRIM47, PLCG2, NLRP9, SFTPA2, JUN, LCP2, KCNV1, STAT1, ALPK1, LSP1, SIGLEC11, RIPK1, LGALS1, SIGLECL1, NLRP12, CD22, DHX58, TRHR, CASP2, RHOA, PIK3CG, NLRP3, SIRPA, CLC, KLRG2, TNF, RNF216, CLEC12A, RELB, SYK, FREM1, CLEC18A, NLRP4, CLEC10A, LGALS13, SOCS1, TAB2, NLRP6, PKD1L3, THBD, KLRG1, CLEC20A, PIK3CD, RIPK2, LGALS2, NFKB1, PRG2, TNFAIP3, COLEC10, LMAN2, COLEC11, IRF7, PTPN11, SIGLEC7, MYD88, CD72, MALT1, HAVCR2, POLR2A, NLRC4, BCAN, LMAN2L, SIGLEC10, CD274, CD300A, ACAN, CLEC6A, CHODL, CLEC4C, UBE2N, CLEC2L, SIGLEC15, SDC1, SIGLEC1, CD209, LGALS14, AIM2, CLEC19A, FCN3, PRG3, NLRC3, LGALS9C, NLRX1, IFIH1, ZFP36, CALCOCO2, MAP3K7, CLEC4A, SIGLEC12, NCAN, MBL2, CRX, PLCG1, TLR7, CHUK, CBLB, REG1B, TLR4, CLEC9A, BLNK, RAF1, SDC4, LY96, LGALS7B, KLRC3, OR51T1, CD300E, SIGLEC5, SELE, TREM2, FCER2, NLRC5, SELP, ASGR1, CD14, TREM1, REG1A, SDC3, CREB1, CD302, TICAM1, FCGR1A, ASGR2, CLEC7A, NFKBIA

Column: elife-65856-supp1.xlsx-sgRNA_sequences-gene
Caption: 2013, as well as TNF and TLR4 with sgRNA sequences from the Brunello library (**Supplementary file 1**)  Sequences of sgRNAs and amplicon PCR primers used in this work, including details on sgRNA binding sites
Genes (309): FCER1G, TRAF6, TAB2, CD83, DDX3X, NLRP12, PLA2R1, LMAN1, RIPK1, ZFP36, NLRP2, NFKBIA, OR2D2, CASP1, CLEC18C, CASP8, CLEC9A, KLRD1, ECSIT, NLRP5, LAYN, VAV1, MARCO, THBD, VSIR, CLEC6A, PAK1, IKBKG, NLRP6, LMAN2, BCL3, LGALS12, CD1C, LGALS9C, CLEC5A, ASGR2, FCGR1A, IRF7, TLR7, CLC, TRHR, PTPN6, UNC93B1, CD22, STAT1, DHX58, KLRF1, PLCG2, NCAN, TREM2, NLRP9, FCN3, MAVS, CD274, ASGR1, LMAN2L, MBL2, KLRK1, IFIH1, SDC1, SRC, CD180, KCNV1, TNF, PLCG1, LMAN1L, RAC1, TAS2R9, SIRPB1, MAPK14, CLEC18A, CDC42, COLEC12, SOCS1, CD248, TLR5, LBP, NLRP7, IRAK3, OR51T1, CBLB, CD72, U2AF2, CD48, OLR1, BIRC2, CLEC2A, CLEC12A, CLEC18B, LGALS8, POLR2A, PKD1L3, SELE, PVR, FCN2, CLEC20A, F13B, PRKCD, SYK, REL, CEBPB, CLEC2B, LGALS9B, CASP2, MAP3K14, RIGI, LGALS7B, ARHGEF2, NLRP11, PIK3CG, KLRG2, SIGLEC1, FREM1, ATRNL1, CD209, TLR4, CXCR4, KLRB1, SIGLEC6, SIGLEC11, REG1A, NLRP4, ADGRB1, NLRX1, CALM1, FCER2, CHODL, CLEC4F, NOD2, MALT1, NLRP14, IL1B, CD300LF, KSR1, LY86, LSP1, BTK, MAP3K7, STAT2, BCAN, CD300E, RNF216, SIGLEC14, CLEC2L, SOCS3, CLEC12B, NLRP13, LGALS2, ATRN, MYD88, CD33, PRG2, FCER1A, CD69, CREB1, LY9, SIGLEC7, CD300A, SIGLEC5, TBK1, IL10, TICAM1, DGCR2, CLEC4E, SFTPD, SELL, CLEC19A, CRX, RHOA, ITLN2, RPE65, NLRP10, PRG3, NLRP2B, IGSF6, HMGB1, VCAN, SDC4, LGALS3, SDC2, LGALS9, CLEC10A, TRAF3, LY75, CLEC17A, CLEC4G, TLR1, NOD1, TNFAIP3, TAB1, PTPN11, SIGLEC8, TLR3, KLRC4, CLEC14A, CD300C, IRAK1, RIPK2, TRIM47, ACAN, MPZL1, ITLN1, NFKB2, CGAS, MAG, TICAM2, TAB3, CLEC1B, FCN1, CHUK, KLRF2, PYCARD, LGALS14, PIK3CD, ALCAM, RAF1, CD302, COLEC11, TIRAP, SFTPA1, KLRC1, REG4, NLRC5, NLRP3, FADD, CHID1, CARD9, JUN, SIGLEC10, SIGLEC9, TLR6, SDC3, PPP1R12C, AIM2, LGALS16, LY96, NLRP1, CLEC7A, LCP2, NFKB1, IRF3, CD276, CLEC4C, IRF1, LALBA, NLRP8, LGALS1, NLRC3, PILRA, CD207, TLR10, TLR8, CLEC2D, CLEC3B, BLNK, TIFA, MAP3K1, SELP, CLEC1A, NLRC4, BCL10, LGALS4, SIGLECL1, IFNB1, TLR9, CD14, TYROBP, CLEC3A, CLEC16A, CLEC4D, CLEC11A, REG1B, KLRC2, MRC2, LGALS13, STING1, TLR2, ALPK1, CD93, SSC5D, KLRC3, SFTPA2, MAP3K8, CLEC4M, COLEC10, PKD1, LGALS7, IL33R, PPP3R1, AKT1, SIRPA, SIGLEC12, CD300LB, REG3A, B2M, RELB, RELA, MRC1, REG3G, UBE2N, KLRG1, CD1D, CLEC4A, CALCOCO2, IRAK4, TREM1, SIGLEC15, HAVCR2, BIRC3
